Paper: PMC10309635
Gene lists read by software from the paper's tables and supplementary files (Rummagene). Names were converted to human gene symbols, whatever the organism studied; row order is not kept.

Column: pone.0287756.pdf-2-Unnamed_1
Genes (11): MC4R, GCKR, SEC16B, POR, ADORA2A, OR8U8, TMEM18, CYP1A1, MLXIPL, AHR, AKAP6
